Source: Rummagene, which extracts columns of genes from supplementary tables. Genes are given as human symbols even where the study used another organism, and not in the table's order.

Genes (37): TRIM21 PSMB1 GSTA3 PSMD5 SQSTM1 PSMB10 SESN1 PSMD13 MAFG PSMA3 PRDX1 PSMB5 PSMB9 TALDO1 PSMD1 PSMD7 ME1 PRKCD AKT1 GCLC CREBBP VCP SKP1 PSMB3 NQO1 IDH1 PSMA1 GSR PSMB8 MAFK G6PD SLC7A11 PSMD10 TKT MAP1LC3B PSME1 CSNK2A2
Column: mmc2.xlsx-Table_S1_NRF2high_signature-HGNC_symbol_from_ensemblv77

Genes (38): TXNRD1 GATD3 CBR1 TXNDC17 TALDO1 GSTK1 GLRX3 GLRX TKT GCLM BLVRA ACAA2 GSR TXNDC5 TMX1 GSS TXN GLO1 SOD1 GPX1 PRDX3 CAT GLS DLST TXNL1 SOD2 PRDX1 GSTP1 GSTO1 GLRX5 G6PD GGCT OGDH ESD GSTM3 TXNDC12 PRDX5 GLUD1
Column: mmc2.xlsx-Table_S2_Proteomics-Unnamed_0

Genes (83): FADS2 TFRC DECR1 PARP9 CREB5 VCP GCLC KDM4A CHMP1A ECH1 JUN PTPN18 PARP8 PLIN2 TRIB2 CHMP6 NR5A2 PRDX1 CREB3 NF2 PROK2 SREBF1 PDSS2 PARP3 FABP4 AIFM2 CAV1 NQO1 RARRES2 MPC1 MGST1 RICTOR ENPP2 RELA GDF15 ABCC5 PARP6 CISD1 SIRT1 RB1 PARP1 GLRX5 KLHDC3 NCOA3 DAZAP1 RRM2 MAPKAP1 ALDH3A2 SENP1 RBMS1 GPX4 GALNT14 SIRT3 CREB1 CDKN1A TXN HELLS IDH2 ISCU SIAH2 G6PD P4HB SIRT2 PRKAA2 DHODH TMBIM4 ATF4 LAMP2 ENO3 COPZ1 NT5DC2 FTH1 NEDD4L PIR CISD2 EZH2 TMSB4X SLC3A2 SQSTM1 PIK3CA ASAH2 MLST8 GCH1
Column: mmc2.xlsx-Table_S3_Ferroptosis_Suppersors-Ferroptosis_supperssors

Paper: PMC13579287
